Paper: PMC12696699
Gene lists read by software from the paper's tables and supplementary files (Rummagene). Names were converted to human gene symbols, whatever the organism studied; row order is not kept.

Column: bmef.0154.nxml-Table_1-Regulatory_gene_of_FOXM1
Genes (15): NEK2, CDK1, NCAPG, HJURP, SPC24, CENPF, UBE2C, SPC25, CDC45, KIF20A, TPX2, CDT1, KIF2C, KIF4A, CDCA3

Column: bmef.0154.nxml-Table_2-Regulatory_gene_of_FOXM1
Genes (15): RRM2, SKA3, PLK1, NCAPG, MAD2L1, DLGAP5, NEK2, MYBL2, CKS2, CDKN3, KIFC1, NEIL3, TPX2, KIF2C, CDC25C
